Paper: PMC8770627
Gene lists read by software from the paper's tables and supplementary files (Rummagene). Names were converted to human gene symbols, whatever the organism studied; row order is not kept.

Column: 41525_2021_Article_279.nxml--Unnamed_2
Caption: discovery stage of the GWAS analysis, 50 statistically significant SNPs (P < 5 × **1**)  Top five lead variants identified in the GWASNearest geneAPOA5GCKRTRIB1TOMM40TIMD4
Genes (5): GCKR TIMD4 APOA5 TOMM40 TRIB1
